Paper: PMC5922377
Gene lists read by software from the paper's tables and supplementary files (Rummagene). Names were converted to human gene symbols, whatever the organism studied; row order is not kept.

Column: oncotarget-09-19050.nxml--Gene
Caption: are also all involved in cellular proliferation and cancer progression, as detailed in Table **3**  HMGB1 Y2H preys in a library from ovarian tissueC3CCAR1KRT7MT2ARPS12
Genes (5): C3, CCAR1, KRT7, MT2A, RPS12

Column: oncotarget-09-19050-s002.xlsx-Hoja1-GENE; oncotarget-09-19050-s002.xlsx-Hoja1-GENE_1
Caption: HMGB1 was specifically detected in the experimental replicates and not in the negative controls (**Supplementary Table 1**)
Genes (152): ACIN1, AHNAK, ANXA2, ATRX, BCAS2, BCLAF1, BUD31, CCNL1, CD44, CDC73, CGN, CHTOP, CTTN, DAP3, EFTUD2, EIF4A3, GNL3, H1-5, H2AC21, H2AZ1, HMGB1, HNRNPA3, HNRNPC, HNRNPK, HNRNPU, HP1BP3, HSPA8, IWS1, LARP1, MACROH2A1, MACROH2A2, MRE11, MRPS18B, MRPS21, MRPS22, MRPS23, MRPS26, MRPS34, MRPS35, MRPS7, NAT10, NBN, NCBP1, NGDN, NKTR, NOP2, NPM1, NUCLEOLIN, NUMA1, PAF1, PARP1, PNN, POLDIP3, POLR2A, POLR2B, PRPF8, PTCD3, RAD50, RBM39, RBMX, RNPS1, RPL10, RPL10A, RPL11, RPL12, RPL13, RPL13A, RPL14, RPL15, RPL18, RPL18A, RPL19, RPL21, RPL22, RPL23A, RPL24, RPL26, RPL27, RPL27A, RPL3, RPL30, RPL31, RPL32, RPL35, RPL36, RPL4, RPL5, RPL6, RPL7, RPL7A, RPL8, RPLP0, RPLP2, RPS10, RPS11, RPS12, RPS13, RPS14, RPS15, RPS15A, RPS16, RPS17, RPS18, RPS19, RPS2, RPS20, RPS24, RPS25, RPS28, RPS29, RPS3, RPS3A, RPS4X, RPS5, RPS6, RPS8, RPS9, RPSA, RSF1, RSL1D1, SAFB, SAFB2, SAP30BP, SF3B1, SLTM, SMARCA1, SMARCA5, SNRNP200, SNW1, SRRM2, SRRT, SRSF1, SRSF10, SRSF3, SRSF5, SRSF6, SRSF7, SSRP1, SUPT16H, SUPT6H, THRAP3, TJP1, TJP2, TOP2A, TOP2B, TRA2A, TRA2B, TRIM28, ZC3H14, ZC3H18, ZNF326, ZRANB2
